Paper: PMC11750667
Gene lists read by software from the paper's tables and supplementary files (Rummagene). Names were converted to human gene symbols, whatever the organism studied; row order is not kept.

Column: fpubh-12-1496439.nxml-Table_1-Gene_ID; fpubh-12-1496439.nxml-Table_1-Name
Genes (22): LIFR, STAT6, CCL5, STIL, USP37, EIF3E, CCNL1, SLC25A36, KTN1, HLTF, SP3, STAG2, PIK3C2A, ATM, SMAD5, DDX21, NMD3, ATF2, PCBP1, ISG15, EIF2A, KIF5B
